Paper: PMC13781125
Source: Rummagene, which extracts columns of genes from supplementary tables. Genes are given as human symbols even where the study used another organism, and not in the table's order.

Column: sciadv.aeh6253_sm.pdf-1-Gene
Genes (11): BGLAP, GAPDH, ITGB1, PCNA, PDGFB, PECAM1, RHOA, RUNX2, SPP1, TCEAL1, VEGFA
